Paper: PMC10616520
Gene lists read by software from the paper's tables and supplementary files (Rummagene). Names were converted to human gene symbols, whatever the organism studied; row order is not kept.

Column: bt-31-6-629.nxml--Name
Caption: the Bio-Rad SYBR Green reagent and Bio-Rad CFX-Connect. All primer sequences are listed in **Table 1**  Primers used in this studyp53p21CIP1p16INK4aIL-6IL-17AIL-1βCCL2HAPLN1GAPDHSIRT1
Genes (7): IL17A CCL2 HAPLN1 TCEAL1 IL6 SIRT1 GAPDH
